Source: Rummagene, which extracts columns of genes from supplementary tables. Genes are given as human symbols even where the study used another organism, and not in the table's order.

Genes (39): FGF20, GALC, GAK, WNT3, BAG3, FAM47E, IP6K2, INPP5F, STK39, MCCC1, PMVK, SNCA, ELOVL7, RIT2, GCH1, CAMK2D, CRHR1, LRRK2, CTSB, SH3GL2, TMEM175, SYT17, DLG2, KRTCAP2, CHD9, SCARB2, RETREG3, IGSF9B, SATB1, GPNMB, VPS13C, BST1, NUCKS1, MAP4K4, ITGA8, ITPKB, SPPL2B, RAB29, GBA1
Column: fnagi-17-1535310.nxml-Table_1-Previously_identified_gene

Genes (36): SPTSSB, LCORL, CAB39L, FYN, MED13, GRN, CYRIB, UBAP2, MBNL2, CLCN3, MEX3C, RNF141, C5orf24, CHRNB1, VAMP4, MIPOL1, FCGR2A, MED12L, SCAF11, DNAH17, KCNIP3, ASXL3, NOD2, UBTF, RPS6KL1, KPNA1, KCNS3, RPS12, TRIM40, GBF1, CRLS1, PAM, DYRK1A, CD19, RIMS1, FBRSL1
Column: fnagi-17-1535310.nxml-Table_1-The_nearest_gene

Paper: PMC11968747
